Paper: PMC4818025
Source: Rummagene, which extracts columns of genes from supplementary tables. Genes are given as human symbols even where the study used another organism, and not in the table's order.

Column: pone.0152792.s006.csv--Common
Caption: common genes across the five subtypes and the subtype-specific genes are listed in the **S6 File**  The significant differentially expressed genes in the five BRCA subtypes.(CSV)  Click here for additional data file
Genes (462): ABCA10, ABCA6, ABCA8, ABCA9, ABCC9, ABCD2, ABI3BP, ACACB, ACSL1, ACSM5, ADAM33, ADAMTS5, ADGRD1, ADGRF5, ADGRL3, ADH1B, ADH1C, ADHFE1, ADIPOQ, ADRB2, AKAP12, AKAP19, AKAP6, AKR1C1, AKR1C2, AKR1C3, ALDH1A1, ALDH1A2, ALDH1L1, ANGPT1, ANGPTL1, ANK2, ANKRD29, ANKRD53, AOC3, AOX1, APCDD1, APOD, AQP7, ARHGAP20, ASF1B, ASPA, ASPM, ATOH8, ATP1A2, AURKA, AURKB, BHMT2, BICDL1, BIRC5, BMP8A, BMPER, BMX, BTNL9, BUB1, BUB1B, C1QTNF7, CA3, CACHD1, CADM3, CAPN11, CASQ2, CAT, CAV1, CAV2, CAVIN2, CCBE1, CCDC178, CCDC3, CCDC69, CCDC78, CCDC85A, CCL14, CCNB1, CCNB2, CD300LG, CD34, CD36, CDC14B, CDC20, CDC25C, CDC45, CDCA3, CDCA5, CDCA8, CDK1, CDKN1C, CDKN3, CDO1, CELF2, CEMIP, CENPA, CENPF, CENPM, CEP112, CEP55, CES1, CHL1, CHRDL1, CIDEC, CKAP2L, CKMT2, CKS2, CLDN11, CLEC3B, CLIC5, CLMP, CNIH2, CNN1, CNTFR, COL10A1, COL25A1, COL6A6, CORO2B, CPEB1, CPED1, CPS1, CRHBP, CRTAC1, CRYBG3, CTTNBP2, CTXN1, CXCL2, CYYR1, DBNDD1, DDR2, DENND2A, DEPDC1, DEPDC1B, DES, DLGAP5, DMD, DMGDH, DMRT2, DNASE1L3, DOCK11, DPT, DST, DTX1, E2F1, EBF1, EBF3, ECM2, ECRG4, EDNRB, EFEMP1, ENPP2, ESCO2, ESM1, F10, FABP4, FAM107A, FAM13A, FAM13C, FAM162B, FAT4, FAXDC2, FBXO43, FGF1, FGF2, FGF7, FHL1, FHL5, FMO2, FOXM1, FOXO1, FOXP2, FREM1, FXYD1, FZD4, G0S2, GABRD, GALNT15, GCOM1, GDF10, GFAP, GFRA2, GGTA1, GHR, GINS2, GIPC2, GNAL, GNG11, GNG2, GPAM, GPC3, GPD1, GPIHBP1, GPR146, GPRIN1, GPX3, GRM8, GSN, GSTM5, GTSE1, GYG2, H2AC17, HAGHL, HAS3, HCAR2, HES6, HIF3A, HJURP, HLF, HMMR, HOXA2, HOXA4, HOXA5, HOXA7, HOXA9, HSD17B6, HSPB2, HSPB6, HYAL1, IBSP, IGFBP6, IGSF10, IHO1, IL33, INMT, IQGAP3, ISM1, ITGA7, ITIH5, ITM2A, ITPRIPL1, KCNA6, KCNE1, KCNIP2, KIF18B, KIF20A, KIF2C, KIF4A, KIFC1, KIT, KL, KLF15, KLF4, KLHL13, KLHL29, KLHL31, LDB2, LEPR, LGI4, LIFR, LIPE, LMOD1, LPL, LRRC2, LRRN3, LRRN4CL, LRRTM2, LVRN, LYVE1, MAB21L1, MAMDC2, MASP1, MATN2, MEDAG, MELK, MEOX1, MEOX2, MICU3, MKI67, MLPH, MME, MMP11, MMRN1, MOCS1, MT1M, MYCT1, MYH11, MYLK, MYOCD, MYOM1, NAALAD2, NCAM1, NCAPG, NDC80, NECAB1, NECTIN3, NEIL3, NEK2, NIPSNAP3B, NKAPL, NMUR1, NNAT, NPR1, NR3C1, NR3C2, NRN1, NSG1, NUF2, NUP210, NUSAP1, OGN, OIP5, P2RY12, PACSIN1, PAFAH1B3, PALM2AKAP2, PALMD, PAMR1, PAQR4, PBK, PCDH18, PCDHGA3, PCDHGB6, PCDHGB7, PCLAF, PCOLCE2, PDE11A, PDE1C, PDE2A, PDGFD, PDK4, PDZD2, PELI2, PGAP4, PGM5, PI16, PID1, PIMREG, PKMYT1, PLAC9, PLCXD3, PLEKHH2, PLIN1, PLIN4, PLK1, PLP1, PLPP3, PLSCR4, PLXNA4, PPARG, PPEF1, PPP1R12B, PPP1R1A, PRC1, PREX2, PRIMA1, PROS1, PROX1, PRR19, PTGFR, PTTG1, PYCR1, PYGM, RAD54L, RASSF9, RBMS3, RBP4, RBP7, RDH5, RDM1, RECK, RECQL4, RELN, RERGL, RGS6, RHPN1, RNF150, RRM2, RSPO3, RUNX1T1, RYR3, S100B, SAA1, SAA2, SACK1H, SAMD14, SBK1, SCARA5, SCN11A, SCN2A, SCN2B, SCN3A, SCN4A, SCN4B, SCN9A, SELENOP, SEMA3A, SEMA3D, SEMA3G, SGK2, SH3BGRL2, SH3D19, SHE, SIK2, SKA1, SLC16A3, SLC16A7, SLC17A7, SLC19A3, SLC22A3, SLC26A4, SLC2A4, SLIT3, SMAD9, SOD3, SORBS1, SPAG5, SPC24, SPC25, SPRY2, SRPX, SSPN, SSTR1, ST6GALNAC3, STXBP6, SV2B, SVEP1, SYN2, SYNE3, SYNM, SYNPO2, TACC1, TACR1, TBX15, TDO2, TEDC2, TENM1, TF, TFPI, TGFBR2, TGFBR3, TK1, TLCD1, TLN2, TMEM100, TMEM132C, TMEM220, TMEM255A, TMEM273, TMEM35A, TMEM47, TMT1A, TMTC1, TNNT3, TNS1, TNXB, TOP2A, TPO, TPX2, TRARG1, TROAP, TSHZ2, TSLP, TSPAN7, TXNIP, UBE2C, UBE2S, UBE2T, UHRF1, VEGFD, VIT, WASF3, WDR62, WSCD2, XPNPEP2, ZBTB16, ZWINT

Column: pone.0152792.s006.csv--Subtype1_special
Genes (262): ABHD17C, ABTB3, ADGRF1, ADGRG6, ADTRP, AGPAT4, AKR1E2, AKR7A3, ANKS6, ANPEP, ARHGAP24, ARL4C, ASIC3, ATP11B, ATP2A3, BHLHE22, BMP7, BMPR1B, BNC2, BST1, C16orf54, C1R, C1S, CACNA1G, CALD1, CAPN5, CCDC183, CCDC8, CCN2, CCND2, CD1C, CD200, CD40LG, CD79B, CD96, CEACAM5, CFAP53, CFH, CHRFAM7A, CLEC2B, CLTCL1, CPLX1, CR1, CRHR1, CSGALNACT1, CSRP2, CSTA, CTSK, CYFIP2, CYP27C1, CYS1, DAB2, DIO3, DKK3, DOK5, DPYSL3, DSC2, DTX4, DUOX2, DUOXA1, EHHADH, EMILIN2, EML2, EMX2, ENO2, EPS8, ETS1, ETV1, EYA2, FAM20A, FAM222A, FAM234B, FBLN1, FBLN2, FCRL6, FGD5, FIBIN, FMO1, FYN, GALNT12, GAREM1, GAS7, GATA6, GEM, GFPT2, GLI1, GLI2, GLIPR2, GLIS1, GLT8D2, GPNMB, GPR55, GRAMD2B, GRAP2, GRID1, GSTP1, GXYLT2, H1-2, H2AC6, H2BC21, H4C14, HEPH, HEXIM2, HEY2, HOXA1, HRH1, HUNK, IGDCC4, IL18R1, IL18RAP, IL1R1, IL7, INTS6L, IRAG1, IRF4, ISLR, JCHAIN, KCNA3, KCNE4, KCNJ12, KCNJ15, KIAA1755, KIF19, KLC2, KLF6, KLF8, KLRB1, KLRD1, LATS2, LAX1, LBP, LETM2, LGALS3, LIX1L, LOX, LTBP2, MAGEL2, MAL, MAMLD1, MANEAL, MAP2K6, MAP7, MDFIC, MMP2, MRPS30, MTCL1, MYCBPAP, MYL9, NAP1L3, NECAB3, NFIL3, NHS, NKAIN1, NNMT, NUCB2, NUDT11, NUGGC, NXN, OLFM2, P2RX1, P4HTM, PAPLN, PAPPA, PARD6A, PCDHB12, PCDHB15, PCDHB16, PCDHB3, PCDHB5, PCDHB6, PCDHB7, PCP4L1, PDCD1LG2, PDPN, PKIA, PLCB4, PLCL2, PLEKHF1, PLIN2, PLPP7, PNMA3, PNMA6A, PPARGC1B, PPFIA2, PPP1R14C, PPP1R1B, PRF1, PRICKLE1, PRKCQ, PRKD3, PRKX, PRRT2, PRRX1, PTGDR, PTGER2, PYHIN1, QKI, RAB3A, RARRES1, RARRES2, RASGEF1B, RBMS1, RIBC1, RIPOR2, RNF144A, RNF145, RNF208, RNF217, RRAS2, S100A4, SAMD15, SCD5, SCPEP1, SERPINF1, SERPING1, SERPINI1, SGK1, SGMS2, SHOX2, SKAP2, SLC15A2, SLC16A6, SLC1A2, SLC24A3, SLC27A2, SLC35G1, SLC39A6, SLC67A1, SLFN11, SLFN12L, SLFN5, SMO, SNAI2, SPMIP4, SPON1, SPTBN4, SREBF1, STAT4, STEAP1, TAF4B, TAGLN, TBX5, TCF4, TDRD9, TDRP, TEAD2, TIMP2, TNFAIP8, TOX, TUT4, UBE2E3, VASH2, VCAM1, VSNL1, WNT3, WNT5B, ZC4H2, ZFP36L2, ZFP37, ZNF831, ZNF883, ZNF98

Column: pone.0152792.s006.csv--Subtype2_special
Genes (78): ABHD11, ABO, ANO6, ARHGAP42, ARHGEF28, ARL10, CPXM2, CYP7B1, DNASE1, EMC9, EOGT, FAM135A, FER, FGD4, FILIP1, GNG12, GPRASP2, GUCY1A1, HGH1, IL6R, ITGB3, JHY, KIF22, KMT5C, LAMC1, LEPROT, LIMCH1, LPP, MAGI1, MBNL2, MEF2C, MIEN1, MPDZ, MRPL12, MXD3, MYCBP2, MYO9A, NAV2, NFIX, NIBAN1, NRP1, NTHL1, OSBPL1A, OSMR, PAM16, PDZRN3, PKDREJ, PLCE1, PPFIA3, PPL, PTCHD4, PTPRG, RAC3, RAG1, RASSF3, RDH16, REV3L, RNF212, RPUSD1, SAC3D1, SHROOM4, SNRNP25, SORBS2, SPART, SYCE2, TEAD1, TIMM17B, TSEN54, TUB, UQCC3, ZBTB20, ZNF106, ZNF471, ZNF608, ZNF660, ZNF662, ZNF667, ZNF699

Column: pone.0152792.s006.csv--Subtype3_special
Genes (369): ABAT, ABCC6, ABCC8, ABHD1, ABRACL, ACADSB, ACER2, ACOX2, ADAM22, ADAMTS15, ADAMTSL3, ADIRF, ADRA2A, AFF3, AGMAT, AK5, AK7, ALB, ALDH6A1, ALYREF, AMIGO2, ANKK1, ANKRD30A, ANKRD30B, ANO2, APBA2, APOBEC3A, AR, ARC, ARHGAP11B, ARL9, ARRB1, ATAD3A, ATP1A4, AXIN2, BAIAP2L2, BCAS1, BCL2, BMERB1, BMP4, BPIFB2, BRIP1, BTG2, C14orf132, C1orf115, C5orf46, CA9, CAB39L, CACNB4, CAPN8, CAPS2, CBLN1, CBLN4, CBS, CCDC150, CCDC170, CCL20, CCN5, CDC7, CDCA7, CDH12, CDKL2, CDON, CENPN, CENPW, CFAP43, CFAP69, CFAP70, CFAP91, CHAC1, CHAD, CHAF1B, CHEK1, CHRNA5, CIP2A, CITED1, CLIC6, CLSTN2, CMBL, CMYA5, COL17A1, COL4A6, COLEC12, CPA3, CPB1, CPE, CRB2, CRY2, CST9, CTPS1, CXCL11, CYP21A2, CYP27B1, CYP2A6, CYP2B6, CYP4B1, CYP4F22, CYP4X1, CYP4Z1, DACH1, DCDC2, DDO, DNAH7, DNAI7, DNALI1, DNMT3B, DSCAML1, DSCC1, DUSP9, DYNLRB2, EFCAB6, EFCC1, EFNA4, EGR3, ELAPOR2, ENPP3, EPB41L4A, EPHA3, ERBB4, ERICH3, FADS2, FAM171A2, FAM241A, FAM47E, FGF14, FMO5, FOXD1, FYB2, GAL, GALNT16, GASK1B, GATA2, GFRA1, GGH, GINS4, GLIPR1L2, GLRB, GP2, GPD1L, GPER1, GPR19, GPR84, GPX2, GREB1, GRIK3, GRIK5, GRPR, GSDMC, GSTM2, GSTM3, H2BC11, H2BC12, HCAR1, HDC, HEPACAM2, HMGA1, HMGCLL1, HMGCS2, HNMT, HOMER3, HOXB13, HOXD8, HPDL, HPGD, HPGDS, HSPA12A, HSPB8, IGDCC3, IGF2BP3, IGSF1, IGSF9B, IL20RA, IL6ST, INAVA, INHBB, INPP4B, IQCN, IQGAP2, IQUB, IRS1, ISLR2, ITPR1, KCND3, KCNG1, KCNJ3, KCNK5, KCNMA1, KLHDC7A, LAD1, LAG3, LAMP3, LDHD, LIMA1, LIN7A, LMNB2, LONRF2, LRFN1, LRP1B, LRP8, LRRK2, LYPD6, MAPT, MAST1, MCOLN2, MEX3A, MLLT11, MMP12, MMP9, MPP7, MPV17L, MROH8, MS4A2, MSX2, MT1A, MUC6, MYRIP, NBEA, NCAM2, NEGR1, NEK10, NFIA, NIPAL4, NME5, NOSTRIN, NPC1L1, NPY1R, NRK, NRXN3, NXNL2, NXPH3, NXPH4, OLFM1, OSM, OTX1, P2RY6, PALM, PCDHA3, PCDHGB5, PCSK1N, PDZK1, PER2, PGLYRP2, PGR, PHYHD1, PIGR, PIP, PKD1L1, PLAAT3, PLAT, PLIN5, PLK4, POLN, PPFIA4, PPP1R14B, PPP1R36, PPP1R3C, PRAME, PRG4, PRKG1, PRR11, PRSS27, PRTG, PTK7, PTN, PTPRN2, PTPRT, PWWP3B, RAB30, RALGAPA2, RAMP2, RANBP3L, RBM24, RCOR2, RERG, RGS22, RHBDL2, RPH3AL, RPL39L, RTL5, RTN4R, RUFY4, SCGB1D2, SCGB2A2, SCUBE1, SCUBE2, SEMA3C, SEMA3E, SEMA7A, SERPINA11, SERPINA5, SERPINA6, SGCD, SGSM1, SH2B2, SIDT1, SIM2, SLAMF8, SLC11A1, SLC13A2, SLC14A1, SLC18A2, SLC26A3, SLC2A1, SLC2A6, SLC40A1, SLC6A9, SLC7A11, SLC7A2, SLC7A4, SMC1B, SMOC2, SORCS1, SOWAHA, SOX11, SPAG17, SPATA6L, SPESP1, SPMIP5, SRARP, ST14, ST8SIA6, STC2, STK32B, STMN1, SYBU, SYNPO2L, SYT9, SYTL5, TAP1, TAT, TBC1D9, TCEAL5, TENM2, TFPI2, THSD4, TM7SF2, TMC5, TMEM150C, TMEM158, TMEM232, TMEM26, TP53AIP1, TP63, TPPP3, TPRG1, TPSG1, TREM1, TTC36, TUBA1C, UBXN10, UGT2B11, UGT2B15, ULBP1, ULBP2, UNC13D, VIPR1, VIPR2, VSIG2, WDR17, WT1, XIRP1, XRCC2, ZBED2, ZIC1, ZMAT1, ZNF154, ZNF385B, ZSCAN23, ZSWIM5

Column: pone.0152792.s006.csv--Subtype4_special
Genes (283): ADAMTS4, ADAMTSL2, ADAT3, ADORA2A, AGR2, AMH, AMZ1, ANKRD22, AP1M2, APOBR, APOC2, APOE, ARHGAP8, ARMC3, ATP2C2, BBC3, BICDL2, BNIPL, BRICD5, BRSK1, BSPRY, C1orf35, C2orf81, C3orf52, C4A, CACNB3, CACNG1, CACNG4, CAMSAP3, CARD11, CARD14, CASKIN1, CBARP, CBLC, CCDC157, CCDC74A, CCDC74B, CCL17, CCL8, CCR7, CD22, CELSR3, CENPP, CEP131, CFAP90, CFB, CGN, CHPF, CHRD, CHST1, CISH, CLDN3, CLDN4, CLDN7, CLEC11A, CNKSR1, COL13A1, COXFA4L3, CPNE7, CRABP2, CSDC2, CST6, CXCR3, DDIT4L, DEF6, DIAPH2, DNAAF1, DNAJC22, DOHH, DPEP1, DRC10, DRD4, E4F1, EDN2, ELAVL2, ELMO3, ELOVL3, EME2, EMILIN1, EMX1, EPB41L4B, EPCAM, EPHA1, EPHA7, EPS8L1, ERBB2, ERBB3, ESPN, ESRP1, EVA1B, EVL, F2RL2, F7, FAAH2, FAM110C, FBN2, FBXL16, FBXL19, FGD3, FHAD1, FLYWCH2, FOLH1, FOXD4, FOXS1, FUT2, FXYD3, FZD2, GALNT13, GALNT6, GBE1, GDF15, GOLT1A, GPATCH11, GPR143, GSDMD, HACD2, HES4, HLA-DQB1, HS3ST3A1, IER3, IL24, ILDR1, INPP5J, IRX5, JOSD2, KCNH1, KDF1, KDM4B, KIF12, KLF16, KLHL17, KLHL35, KRT19, LIME1, LINGO1, LMTK3, LMX1B, LRG1, LRRC26, LRRN2, LRWD1, LTB, LY6H, LYPD3, MACF1, MAP4K1, MC1R, MDK, ME1, MEIS3, MICALL2, MMEL1, MMP10, MMP17, MMP3, MNMIP1, MYB, NACC1, NAT1, NECTIN2, NECTIN4, NEFH, NIPAL1, NKD2, NOXA1, NPR3, NUDT16L1, OAZ3, ODAD3, OVOL1, OVOL2, P2RY11, P2RY2, PACSIN3, PARP10, PAX2, PAX9, PCSK9, PDCD1, PDP2, PERM1, PI15, PIGQ, PKP3, PLA2G10, PLAAT2, PLAAT4, PLD4, PLEK2, PLEKHD1, PLEKHN1, PMAIP1, PODNL1, PPM1L, PPP2R1B, PRKCZ, PRLR, PROM2, PRR22, PRR5-ARHGAP8, PRRG2, PRSS22, PRSS8, PSD, PTPRCAP, PTPRN, PTRH1, PYCARD, RAB11FIP4, RAB25, RAMP1, REEP6, RGPD5, RGS1, RGS14, RGS4, SAMD11, SARDH, SCG2, SCNN1A, SDSL, SEC14L5, SERINC2, SERPINA3, SERPINE1, SFRP2, SH2D3A, SHISAL2A, SLC17A9, SLC23A1, SLC35F1, SLC38A3, SLC4A8, SLC52A3, SMPDL3B, SOWAHD, SPDEF, SPINT1, SPINT2, SPOCD1, SRCIN1, STAP2, SUCNR1, SUSD3, SYNE4, SYTL1, TAS1R3, TBC1D10C, TCEAL6, TELO2, TGFB3, TLE6, TMC4, TMEM121, TMEM125, TMEM132E, TMEM170B, TNFRSF4, TNFRSF6B, TNNT1, TPGS1, TRAF2, TRIM11, TRIM46, TRPM4, TSPAN10, TSTD1, TTBK1, TUBA3D, TUBA3E, TUBB8, UGT8, WDR90, WFIKKN1, WNT7B, XG, ZFPM1, ZNF354C, ZNF469, ZNF497, ZNF668, ZNF703, ZNF837

Column: pone.0152792.s006.csv--Subtype5_special
Genes (148): ACADS, ACSS2, ADAMTS6, ADM5, ADRA2B, AEBP1, AIFM2, ALS2CL, AMT, AMY2B, ARAP3, ATP8A1, AVPI1, B3GAT1, BIN1, C22orf23, CAPN3, CCDC136, CDH11, CDKN2C, CERS6, CFP, CHST2, CHST7, CHST9, CLEC14A, COL12A1, COL4A3, COLEC11, CSMD2, CSRNP1, CYGB, DHRS3, DLK2, DMRT3, DMTN, DOP1B, ECHDC1, ECHDC3, ECT2, EDN3, EGFL7, ENTPD7, ETS2, EVA1C, EZR, FABP7, FADS3, FAM43A, FANCD2, FLT4, FLVCR1, FNDC1, FOLR2, GABRP, GDPD5, GIMAP1, GNG7, GOLM1, GPR141, GPR160, GRK5, HSD17B7, HSF2BP, ID1, IFFO2, IL17D, IL6, JUN, KCNC4, KCNJ8, KIF17, KIF24, KLHL14, KLHL21, LCAT, LMO2, LPIN1, LRRC4B, MAFF, MAL2, MAP3K8, MBOAT2, MCTP2, MFNG, MIA, MICAL2, MMP14, MSI2, MXRA5, MYC, MYH3, NDUFAF6, NES, NLRP1, NR4A1, NRIP2, OLFML2B, OXER1, PCDH17, PDZD4, PHGDH, PIK3C2G, PKDCC, PLCG2, POLR3K, PPP1R15A, PRG2, PRX, PYROXD2, RAB31, RADIL, RALGPS2, RASD1, RASIP1, RASL12, RHOQ, RILP, RUNX2, SERPINF2, SHANK3, SHROOM2, SIAH2, SLC16A11, SLC25A34, SLC2A10, SLC39A11, SLCO4A1, SLPI, SMYD3, SOX10, SOX8, SPNS2, SPTB, SSX2IP, ST6GAL2, STAC2, STAT5A, SULF1, TCF15, TCN2, TEF, THBS2, TIMELESS, TNFSF4, WIF1, WNT10B, WNT6

Column: pone.0152792.s001.csv--SYMBOL
Caption: are available at http://fantom.gsc.riken.jp/5/sstar/Browse_Transcription_Factors_hg19. Finally a list of 1679 TFs is obtained (see the **S1 File**)  TF list(1679).(CSV)  Click here for additional data file
Genes (1751): ADNP, ADNP2, AEBP1, AEBP2, AFDN, AFF1, AFF2, AFF3, AFF4, AGO2, AHCTF1, AHR, AHRR, AIRE, AKNA, AKT1, AKT2, AKT3, ALX1, ALX3, ALX4, ANKZF1, AR, ARGFX, ARHGAP35, ARID1A, ARID1B, ARID2, ARID3A, ARID3B, ARID4A, ARID4B, ARID5A, ARID5B, ARNT, ARNT2, ARX, ASCL1, ASCL2, ASH1L, ASH2L, ATF1, ATF2, ATF3, ATF4, ATF5, ATF6, ATF6B, ATF7, ATOH1, ATOH7, ATOH8, ATRX, ATXN7, BACH1, BACH2, BARHL1, BARHL2, BARX1, BARX2, BATF, BATF2, BATF3, BBX, BCL11A, BCL11B, BCL3, BCL6, BCL6B, BCLAF1, BDP1, BHLHA15, BHLHE22, BHLHE23, BHLHE40, BHLHE41, BMAL1, BMAL2, BMP2, BMP4, BMP6, BMPR1A, BMPR1B, BNC1, BNC2, BOLA1, BOLA3, BPIFA1, BPTF, BRCA1, BRCA2, BRD2, BRF1, BRF2, BSX, CAMP, CAMTA1, CAMTA2, CARHSP1, CASZ1, CBFB, CBX3, CCND1, CCNT2, CDC5L, CDKN1A, CDKN2A, CDX1, CDX2, CEBPA, CEBPB, CEBPD, CEBPE, CEBPG, CEBPZ, CENPT, CERS3, CERS6, CHAMP1, CHD1, CHD2, CIC, CIZ1, CLOCK, CNOT4, CRAMP1, CREB1, CREB3, CREB3L1, CREB3L2, CREB3L3, CREB3L4, CREB5, CREBBP, CREBL2, CREBZF, CREM, CRX, CSRNP1, CSRNP2, CSRNP3, CTBP2, CTCF, CTCFL, CTNNB1, CUX1, CUX2, CXXC1, DACH1, DACH2, DBP, DBX1, DBX2, DDB2, DDIT3, DDX5, DEAF1, DLX1, DLX2, DLX3, DLX4, DLX5, DLX6, DMAP1, DMBX1, DMRT1, DMRT2, DMRTA1, DMRTA2, DMRTB1, DMRTC2, DMTF1, DNAAF9, DNAJC1, DNAJC2, DNAJC21, DNMT1, DNMT3A, DNMT3B, DNMT3L, DPF1, DPF2, DPF3, DR1, DRAP1, DRGX, E2F1, E2F2, E2F3, E2F4, E2F5, E2F6, E2F7, E2F8, E4F1, EBF1, EBF2, EBF3, EBF4, EGFR, EGR1, EGR2, EGR3, EGR4, EHF, ELF1, ELF2, ELF3, ELF4, ELF5, ELK1, ELK3, ELK4, EMX1, EMX2, EN1, EN2, ENO1, EOMES, EP300, EPAS1, ERF, ERG, ESR1, ESR2, ESRRA, ESRRB, ESRRG, ESX1, ETS1, ETS2, ETV1, ETV2, ETV3, ETV3L, ETV4, ETV5, ETV6, ETV7, EVX1, EZH1, EZH2, F2, FAM170A, FERD3L, FEV, FEZF1, FEZF2, FIZ1, FLI1, FOS, FOSB, FOSL1, FOSL2, FOXA1, FOXA2, FOXA3, FOXB1, FOXB2, FOXC1, FOXC2, FOXD1, FOXD2, FOXD3, FOXE1, FOXE3, FOXF1, FOXF2, FOXG1, FOXH1, FOXI1, FOXI2, FOXI3, FOXJ1, FOXJ2, FOXJ3, FOXK1, FOXK2, FOXL1, FOXL2, FOXM1, FOXN1, FOXN2, FOXN3, FOXN4, FOXO1, FOXO3, FOXO4, FOXO6, FOXP1, FOXP2, FOXP3, FOXP4, FOXQ1, FOXR1, FOXR2, FOXS1, FUBP1, FUBP3, GABPA, GABPB1, GABPB2, GATA1, GATA2, GATA3, GATA4, GATA5, GATA6, GATAD1, GATAD2A, GATAD2B, GBX1, GBX2, GCFC2, GCM1, GCM2, GEMIN2, GFI1, GFI1B, GLI1, GLI2, GLI3, GLI4, GLIS1, GLIS2, GLIS3, GMEB1, GMEB2, GNRH1, GON4L, GPRASP3, GRHL1, GRHL2, GRHL3, GSC, GSX1, GSX2, GTF2B, GTF2F1, GTF2I, GTF3A, GTF3C2, GZF1, HAND1, HAND2, HBP1, HDAC1, HDAC2, HDAC4, HDAC6, HDAC8, HDX, HES1, HES2, HES3, HES4, HES5, HES6, HES7, HESX1, HEY1, HEY2, HEYL, HHEX, HIC1, HIC2, HIF1A, HIF3A, HINFP, HIVEP1, HIVEP2, HIVEP3, HLF, HLTF, HLX, HMBOX1, HMG20A, HMG20B, HMGA1, HMGA2, HMGN3, HMGXB3, HMGXB4, HMX1, HMX2, HMX3, HNF1A, HNF1B, HNF4A, HNF4G, HOMEZ, HOPX, HOXA1, HOXA10, HOXA11, HOXA13, HOXA2, HOXA3, HOXA4, HOXA5, HOXA6, HOXA7, HOXA9, HOXB1, HOXB13, HOXB2, HOXB3, HOXB4, HOXB5, HOXB6, HOXB7, HOXB8, HOXB9, HOXC10, HOXC11, HOXC12, HOXC13, HOXC4, HOXC5, HOXC6, HOXC8, HOXC9, HOXD1, HOXD10, HOXD11, HOXD12, HOXD13, HOXD3, HOXD4, HOXD8, HOXD9, HSF1, HSF2, HSF4, HSF5, HSFX1, ID1, ID2, ID3, ID4, IFI16, IFNB1, IFNG, IKZF1, IKZF2, IKZF3, IKZF4, IKZF5, IL1B, IL2, IL4, IL6, INSM1, INSM2, IRF1, IRF2, IRF3, IRF4, IRF5, IRF6, IRF7, IRF8, IRF9, IRX1, IRX2, IRX3, IRX4, IRX5, IRX6, ISL1, ISL2, ISX, JAG1, JARID2, JAZF1, JDP2, JUN, JUNB, JUND, KAT2A, KAT2B, KAT5, KAT6A, KAT6B, KAT7, KAT8, KCMF1, KCNIP3, KDM2A, KDM5A, KDM5B, KDM5C, KDM5D, KHSRP, KIAA1549, KLF1, KLF10, KLF11, KLF12, KLF13, KLF15, KLF16, KLF17, KLF2, KLF3, KLF4, KLF5, KLF6, KLF7, KLF8, KLF9, KMT2A, KMT2B, KMT2C, KMT2D, KMT2E, KRABD5, L3MBTL2, L3MBTL3, L3MBTL4, LBX1, LBX2, LCOR, LCORL, LEF1, LHX1, LHX2, LHX3, LHX4, LHX5, LHX6, LHX8, LHX9, LIN28A, LIN28B, LMO2, LMX1A, LMX1B, LRRFIP1, LRRFIP2, LYAR, LYL1, MAEL, MAF, MAF1, MAFA, MAFB, MAFF, MAFG, MAFK, MAPK14, MATR3, MAX, MAZ, MBD1, MBD2, MBD3, MBD4, MBD5, MBD6, MBNL3, MECOM, MECP2, MEF2A, MEF2B, MEF2C, MEF2D, MEIS1, MEIS2, MEIS3, MEOX1, MEOX2, MESP1, MESP2, MGA, MIDEAS, MIER1, MIER2, MIER3, MIS18BP1, MITF, MIXL1, MKX, MLLT1, MLLT10, MLLT11, MLLT3, MLLT6, MLX, MLXIP, MLXIPL, MNT, MNX1, MSC, MSX1, MSX2, MTA1, MTA2, MTA3, MTF1, MTF2, MXD1, MXD3, MXD4, MXI1, MYB, MYBL1, MYBL2, MYC, MYCL, MYCN, MYF5, MYF6, MYNN, MYOD1, MYOG, MYRF, MYSM1, MYT1, MYT1L, MZF1, NANOG, NANOGP8, NCOA1, NCOA2, NCOA3, NCOA4, NCOA5, NCOA6, NCOA7, NCOR1, NCOR2, NELFE, NEUROD1, NEUROD2, NEUROD4, NEUROD6, NEUROG1, NEUROG2, NEUROG3, NFAT5, NFATC1, NFATC2, NFATC3, NFATC4, NFE2, NFE2L1, NFE2L2, NFE2L3, NFIA, NFIB, NFIC, NFIL3, NFIX, NFKB1, NFKB2, NFKBIA, NFKBIB, NFKBID, NFKBIE, NFKBIL1, NFKBIZ, NFRKB, NFX1, NFXL1, NFYA, NFYB, NFYC, NHLH1, NHLH2, NKRF, NKX1-2, NKX2-1, NKX2-2, NKX2-3, NKX2-4, NKX2-5, NKX2-6, NKX2-8, NKX3-1, NKX3-2, NKX6-1, NKX6-2, NKX6-3, NOC3L, NOC4L, NONO, NPAS1, NPAS2, NPAS3, NPAS4, NR0B1, NR0B2, NR1D1, NR1D2, NR1H2, NR1H3, NR1H4, NR1I2, NR1I3, NR2C1, NR2C2, NR2E1, NR2E3, NR2F1, NR2F2, NR2F6, NR3C1, NR3C2, NR4A1, NR4A2, NR4A3, NR5A1, NR5A2, NR6A1, NRF1, NRL, NSD2, OLIG1, OLIG2, OLIG3, ONECUT1, ONECUT2, ONECUT3, OSR1, OSR2, OTX1, OTX2, OVOL1, OVOL2, PARP1, PARP12, PATZ1, PAWR, PAX1, PAX2, PAX3, PAX4, PAX5, PAX6, PAX7, PAX8, PAX9, PAXBP1, PBRM1, PBX1, PBX2, PBX3, PBX4, PCBP1, PCBP2, PCBP3, PCBP4, PCGF6, PDGFA, PDGFB, PDGFD, PDLIM7, PDX1, PEG3, PGR, PHB1, PHB2, PHF20, PHF5A, PHF8, PHOX2A, PHOX2B, PHTF1, PHTF2, PITX1, PITX2, PITX3, PKNOX1, PKNOX2, PLAG1, PLAGL1, PLAGL2, PLEK, PML, POGZ, POLR2A, POLR3A, POLR3G, POU1F1, POU2AF1, POU2F1, POU2F2, POU2F3, POU3F1, POU3F2, POU3F3, POU3F4, POU4F1, POU4F2, POU4F3, POU5F1, POU5F1B, POU5F2, POU6F1, POU6F2, PPARA, PPARD, PPARG, PPARGC1A, PPP1R13L, PPP3R1, PRDM1, PRDM10, PRDM11, PRDM13, PRDM14, PRDM15, PRDM16, PRDM2, PRDM4, PRDM5, PRDM6, PRDM8, PREB, PRKCA, PROX1, PRRX1, PRRX2, PSMD9, PSPC1, PTEN, PTF1A, PURA, PURB, PURG, RAD21, RARA, RARB, RARG, RASGRF1, RAX, RAX2, RB1, RBAK, RBBP5, RBM22, RBPJ, RBPJL, RC3H1, RC3H2, RCOR1, RCOR2, RCOR3, REL, RELA, RELB, RERE, REST, RFX1, RFX2, RFX3, RFX4, RFX5, RFX6, RFX7, RFX8, RFXANK, RFXAP, RHOXF1, RLF, RORA, RORB, RORC, RREB1, RUNX1, RUNX1T1, RUNX2, RUNX3, RXRA, RXRB, RXRG, SALL1, SALL2, SALL3, SALL4, SAP30, SATB1, SATB2, SCAPER, SCRT1, SCRT2, SEBOX, SETBP1, SETDB1, SFPQ, SHOX, SHOX2, SIM1, SIM2, SIN3A, SIRT6, SIX1, SIX2, SIX3, SIX4, SIX5, SIX6, SKI, SKIL, SKOR1, SLC30A9, SMAD1, SMAD2, SMAD3, SMAD4, SMAD5, SMAD6, SMAD7, SMAD9, SMARCA1, SMARCA2, SMARCA4, SMARCA5, SMARCAD1, SMARCAL1, SMARCB1, SMARCC1, SMARCC2, SMARCD1, SMARCD2, SMARCD3, SMARCE1, SMC3, SMG1, SNAI1, SNAI2, SNAI3, SNAPC4, SOHLH1, SOHLH2, SOX1, SOX10, SOX11, SOX12, SOX13, SOX14, SOX15, SOX17, SOX18, SOX2, SOX21, SOX3, SOX30, SOX4, SOX5, SOX6, SOX7, SOX8, SOX9, SP1, SP100, SP110, SP140, SP140L, SP2, SP3, SP4, SP5, SP6, SP7, SP8, SP9, SPDEF, SPI1, SPIB, SPIC, SPZ1, SRC, SREBF1, SREBF2, SRF, SRSF1, SSRP1, ST18, STAT1, STAT2, STAT3, STAT4, STAT5A, STAT5B, STAT6, SUPT20H, SUZ12, TADA2A, TADA2B, TAF1, TAF7, TAL1, TAX1BP1, TAX1BP3, TBL1XR1, TBP, TBPL1, TBR1, TBX1, TBX15, TBX18, TBX19, TBX2, TBX20, TBX21, TBX22, TBX3, TBX4, TBX5, TBX6, TCF12, TCF15, TCF19, TCF20, TCF21, TCF23, TCF24, TCF25, TCF3, TCF4, TCF7, TCF7L1, TCF7L2, TCFL5, TEAD1, TEAD2, TEAD3, TEAD4, TEF, TERB1, TERF1, TERF2, TET1, TET2, TET3, TFAM, TFAP2A, TFAP2B, TFAP2C, TFAP4, TFB1M, TFB2M, TFCP2, TFCP2L1, TFDP1, TFDP2, TFDP3, TFE3, TFEB, TFEC, TGFB1, TGIF1, TGIF2, TGIF2LX, THAP1, THAP10, THAP11, THAP12, THAP2, THAP3, THAP4, THAP5, THAP6, THAP7, THAP8, THAP9, THRA, THRB, TLR2, TLR4, TLR7, TLR8, TLX1, TLX2, TLX3, TNF, TNFSF12, TOE1, TONSL, TOPORS, TOX, TOX2, TOX3, TOX4, TP53, TP63, TP73, TRERF1, TRIM28, TRIM32, TRPS1, TSC22D1, TSC22D2, TSC22D3, TSC22D4, TSHZ1, TSHZ2, TSHZ3, TTF1, TTF2, TUB, TUT4, TUT7, TWIST1, TWIST2, UBP1, UBTF, UNCX, UNK, UNKL, USF1, USF2, USF3, UTF1, VAX1, VAX2, VDR, VENTX, VEZF1, VHL, VSX1, VSX2, WDHD1, WIZ, WRNIP1, WT1, XBP1, YBX1, YBX2, YBX3, YEATS2, YEATS4, YY1, ZBED1, ZBED2, ZBED3, ZBED4, ZBED5, ZBP1, ZBTB1, ZBTB10, ZBTB11, ZBTB12, ZBTB14, ZBTB16, ZBTB17, ZBTB18, ZBTB2, ZBTB20, ZBTB21, ZBTB22, ZBTB24, ZBTB25, ZBTB26, ZBTB3, ZBTB32, ZBTB33, ZBTB34, ZBTB35, ZBTB37, ZBTB38, ZBTB39, ZBTB4, ZBTB40, ZBTB41, ZBTB42, ZBTB43, ZBTB44, ZBTB45, ZBTB46, ZBTB47, ZBTB48, ZBTB49, ZBTB5, ZBTB6, ZBTB7A, ZBTB7B, ZBTB7C, ZBTB8A, ZBTB8B, ZBTB9, ZC3H10, ZC3H11A, ZC3H12A, ZC3H13, ZC3H14, ZC3H15, ZC3H18, ZC3H3, ZC3H4, ZC3H6, ZC3H7A, ZC3H7B, ZC3H8, ZEB1, ZEB2, ZFAT, ZFHX2, ZFHX3, ZFHX4, ZFP1, ZFP14, ZFP2, ZFP3, ZFP30, ZFP36L1, ZFP36L2, ZFP37, ZFP41, ZFP42, ZFP57, ZFP62, ZFP64, ZFP69, ZFP69B, ZFP82, ZFP90, ZFP91, ZFPM1, ZFPM2, ZFX, ZFY, ZFYVE26, ZGLP1, ZGPAT, ZHX1, ZHX2, ZHX3, ZIC1, ZIC2, ZIC3, ZIC4, ZIC5, ZIK1, ZIM2, ZKSCAN1, ZKSCAN2, ZKSCAN3, ZKSCAN4, ZKSCAN5, ZKSCAN7, ZKSCAN8, ZMAT1, ZMAT2, ZMAT3, ZMAT4, ZMAT5, ZNF10, ZNF100, ZNF101, ZNF106, ZNF107, ZNF112, ZNF114, ZNF117, ZNF12, ZNF121, ZNF124, ZNF132, ZNF133, ZNF134, ZNF135, ZNF136, ZNF138, ZNF14, ZNF140, ZNF141, ZNF142, ZNF143, ZNF146, ZNF148, ZNF154, ZNF155, ZNF157, ZNF16, ZNF160, ZNF165, ZNF169, ZNF17, ZNF174, ZNF175, ZNF177, ZNF18, ZNF180, ZNF181, ZNF182, ZNF184, ZNF189, ZNF19, ZNF195, ZNF197, ZNF2, ZNF20, ZNF200, ZNF202, ZNF205, ZNF207, ZNF208, ZNF211, ZNF212, ZNF213, ZNF214, ZNF215, ZNF217, ZNF219, ZNF22, ZNF221, ZNF222, ZNF223, ZNF224, ZNF225, ZNF226, ZNF227, ZNF229, ZNF23, ZNF230, ZNF232, ZNF233, ZNF234, ZNF235, ZNF236, ZNF239, ZNF24, ZNF248, ZNF25, ZNF250, ZNF251, ZNF253, ZNF254, ZNF256, ZNF257, ZNF26, ZNF260, ZNF263, ZNF264, ZNF266, ZNF267, ZNF268, ZNF273, ZNF274, ZNF275, ZNF276, ZNF277, ZNF28, ZNF280A, ZNF280B, ZNF280C, ZNF280D, ZNF281, ZNF282, ZNF283, ZNF284, ZNF285, ZNF287, ZNF292, ZNF296, ZNF3, ZNF30, ZNF300, ZNF302, ZNF304, ZNF311, ZNF316, ZNF317, ZNF318, ZNF319, ZNF32, ZNF320, ZNF322, ZNF324, ZNF324B, ZNF326, ZNF329, ZNF331, ZNF333, ZNF334, ZNF335, ZNF337, ZNF33A, ZNF33B, ZNF34, ZNF341, ZNF343, ZNF345, ZNF346, ZNF347, ZNF35, ZNF350, ZNF354A, ZNF354B, ZNF354C, ZNF358, ZNF362, ZNF365, ZNF366, ZNF367, ZNF37A, ZNF382, ZNF383, ZNF384, ZNF385A, ZNF385B, ZNF385C, ZNF385D, ZNF391, ZNF394, ZNF395, ZNF396, ZNF397, ZNF398, ZNF407, ZNF408, ZNF41, ZNF410, ZNF414, ZNF415, ZNF416, ZNF417, ZNF418, ZNF419, ZNF420, ZNF423, ZNF425, ZNF426, ZNF428, ZNF429, ZNF43, ZNF430, ZNF431, ZNF432, ZNF433, ZNF436, ZNF438, ZNF439, ZNF44, ZNF440, ZNF441, ZNF442, ZNF443, ZNF444, ZNF445, ZNF446, ZNF449, ZNF45, ZNF451, ZNF454, ZNF460, ZNF461, ZNF462, ZNF467, ZNF468, ZNF469, ZNF470, ZNF471, ZNF473, ZNF474, ZNF48, ZNF480, ZNF483, ZNF484, ZNF485, ZNF486, ZNF487, ZNF488, ZNF490, ZNF491, ZNF492, ZNF493, ZNF496, ZNF497, ZNF500, ZNF501, ZNF502, ZNF503, ZNF506, ZNF507, ZNF510, ZNF511, ZNF512, ZNF512B, ZNF513, ZNF514, ZNF516, ZNF517, ZNF518A, ZNF518B, ZNF519, ZNF521, ZNF524, ZNF525, ZNF526, ZNF527, ZNF528, ZNF529, ZNF530, ZNF532, ZNF534, ZNF536, ZNF540, ZNF541, ZNF543, ZNF544, ZNF546, ZNF547, ZNF548, ZNF549, ZNF550, ZNF551, ZNF552, ZNF554, ZNF555, ZNF556, ZNF557, ZNF558, ZNF559, ZNF560, ZNF561, ZNF562, ZNF563, ZNF564, ZNF565, ZNF566, ZNF567, ZNF568, ZNF569, ZNF57, ZNF570, ZNF571, ZNF572, ZNF573, ZNF574, ZNF575, ZNF576, ZNF577, ZNF578, ZNF579, ZNF580, ZNF581, ZNF582, ZNF583, ZNF584, ZNF585A, ZNF585B, ZNF586, ZNF587, ZNF589, ZNF592, ZNF593, ZNF594, ZNF595, ZNF596, ZNF597, ZNF598, ZNF599, ZNF600, ZNF605, ZNF606, ZNF607, ZNF608, ZNF609, ZNF610, ZNF611, ZNF613, ZNF614, ZNF615, ZNF616, ZNF618, ZNF619, ZNF620, ZNF621, ZNF622, ZNF623, ZNF624, ZNF625, ZNF626, ZNF627, ZNF628, ZNF629, ZNF639, ZNF641, ZNF644, ZNF646, ZNF649, ZNF652, ZNF653, ZNF654, ZNF655, ZNF66, ZNF660, ZNF662, ZNF664, ZNF665, ZNF667, ZNF668, ZNF669, ZNF670, ZNF671, ZNF672, ZNF674, ZNF675, ZNF676, ZNF677, ZNF678, ZNF680, ZNF681, ZNF682, ZNF683, ZNF684, ZNF687, ZNF688, ZNF689, ZNF69, ZNF691, ZNF692, ZNF695, ZNF696, ZNF697, ZNF699, ZNF7, ZNF70, ZNF700, ZNF701, ZNF703, ZNF704, ZNF705A, ZNF706, ZNF707, ZNF708, ZNF709, ZNF71, ZNF710, ZNF711, ZNF713, ZNF714, ZNF716, ZNF717, ZNF718, ZNF721, ZNF724, ZNF726, ZNF727, ZNF729, ZNF730, ZNF732, ZNF737, ZNF74, ZNF740, ZNF746, ZNF747, ZNF749, ZNF750, ZNF75A, ZNF75D, ZNF76, ZNF761, ZNF763, ZNF764, ZNF765, ZNF766, ZNF768, ZNF77, ZNF770, ZNF771, ZNF772, ZNF773, ZNF774, ZNF775, ZNF776, ZNF777, ZNF778, ZNF780A, ZNF780B, ZNF782, ZNF783, ZNF784, ZNF785, ZNF786, ZNF787, ZNF789, ZNF79, ZNF790, ZNF791, ZNF792, ZNF793, ZNF799, ZNF8, ZNF800, ZNF804A, ZNF804B, ZNF805, ZNF808, ZNF81, ZNF813, ZNF814, ZNF816, ZNF821, ZNF823, ZNF827, ZNF829, ZNF83, ZNF830, ZNF831, ZNF835, ZNF836, ZNF837, ZNF839, ZNF84, ZNF841, ZNF843, ZNF844, ZNF845, ZNF846, ZNF85, ZNF853, ZNF860, ZNF875, ZNF878, ZNF879, ZNF880, ZNF90, ZNF91, ZNF92, ZNF93, ZNF98, ZNF99, ZNFX1, ZSCAN1, ZSCAN10, ZSCAN12, ZSCAN16, ZSCAN18, ZSCAN2, ZSCAN20, ZSCAN21, ZSCAN22, ZSCAN23, ZSCAN25, ZSCAN26, ZSCAN29, ZSCAN30, ZSCAN31, ZSCAN32, ZSCAN5A, ZSCAN9, ZUP1, ZXDA, ZXDB, ZXDC, ZZZ3
